Source: Rummagene, which extracts columns of genes from supplementary tables. Genes are given as human symbols even where the study used another organism, and not in the table's order.

Genes (5): IL4, IL10, IL17A, IL2, IL6
Column: 12879_2016_Article_1431.nxml--Unnamed_0
Caption: cytokine levels in patients with orogastric cancer and control group are shown in Table **3**  Serum levels of cytokines (ρg/mL) in the investigated individualsNIFN-γTNF-αIL-2IL-4IL-6IL-10IL-17

Paper: PMC4763456
